Gene lists read by software from the paper's tables and supplementary files (Rummagene). Names were converted to human gene symbols, whatever the organism studied; row order is not kept.

Genes (37): PLA2G4C, MMP16, KCNU1, MMP9, GABRA6, LRP2, SLIT2, PCDH7, UNC13C, KCNT2, SLC6A15, CASQ2, ADAMTS19, ABCC9, DNER, FSTL5, CLSTN2, NOD2, GRM1, LRP1B, NALCN, SVEP1, SLC24A2, PAQR5, SLCO6A1, CACNG5, EGFLAM, ADAMTS12, TUSC3, TENM2, PCDH15, ADAMTS7, GABRG3, CACNG2, PIEZO2, CACNA2D1, EML1
Column: jpm-13-00924.pdf-6-Gene

Genes (37): ANO3, KCNE4, TRPC4, HNF4G, SLC6A5, SCNN1B, SCN10A, FAT3, SLC28A1, CDH19, SLC10A2, GUCA1C, ADAMTS18, CDH8, ADAMTS20, SPOCK3, ADAM32, CALN1, PKHD1, RANBP17, CCBE1, GRM5, DGKB, SMOC2, CDH10, GABRA4, TRPC7, TMC1, SHISA6, TGM3, HMCN2, CDH18, SLIT3, TMEM120A, PCLO, ADAMTS3, KCNH5
Column: jpm-13-00924.pdf-6-Gene_1

Genes (56): FUT9, FOLH1, REEP1, ABCA8, GRIA2, SMOC2, NTRK2, DPP10, NLGN1, NRAP, ART1, CASQ2, GNGT1, GFRA1, CADPS, KCNT2, GRHL2, TGM3, DLC1, GPR158, LRP1B, SLC6A5, APBB2, EPHA3, GPC5, TUSC3, KCNH5, MPP4, SLC16A12, RXFP1, TMC1, TYR, UNC80, STXBP5L, COL25A1, PLA2G4C, GRXCR2, RAB3B, SLC24A2, FGF1, SLCO2A1, SLC6A15, IGDCC3, USH2A, CNTN1, PTPRT, PCDH7, CDH19, TRPC7, ERBB4, CFTR, SYNDIG1, KCNU1, SHANK2, PEX5L, CALN1
Column: jpm-13-00924.pdf-8-Gene_Name

Genes (55): SNTG1, BMPR1B, MLPH, SEL1L2, NGF, FRMPD2, ITGBL1, EGFR, FUT7, PTPRZ1, CTNNA3, ADRA1B, NLRP5, MDGA2, TRPM3, ZPBP, SLIT2, LHFPL4, KRT7, SORCS1, OLFM1, TSPAN8, CDH18, ELAVL2, ABCA12, LPAR4, LRRC4C, SLCO6A1, MEOX2, SNAP91, MMP16, HCRTR2, ANO1, NRG3, GRIA1, PIK3C2G, SCNN1B, NRXN3, GFRAL, LRRC32, PCLO, TAAR2, ROS1, MYO3B, SHROOM3, CNTNAP4, CSMD3, PCDH15, OR4N2, PPFIA2, LRP2, GPRC5A, ARNT2, GPR17, NALCN
Column: jpm-13-00924.pdf-8-Gene_Name_1

Genes (9): ABCD2, MCOLN2, TRAT1, SPTSSB, KLRC3, CD69, KRT1, CCDC136, NCR3LG1
Column: jpm-13-00924.pdf-9-Gene_Name

Genes (9): ELOVL2, GPR174, TAS2R5, ACVR2B, SLFN12L, GPR183, FPR3, TXLNG, KLRC4
Column: jpm-13-00924.pdf-9-Gene_Name_1

Genes (30): UNC80, ANO3, MGAT4C, CDC20B, POU6F2, SLCO6A1, SERPINB11, KIAA1549L, TRDN, NRAP, MLPH, EPB41L4B, NPAS3, ZBBX, LRRC75B, MYO18B, MS4A13, SHISA6, POU2F3, TYR, CA10, LIMCH1, NXPE2, GRHL2, LRRC49, SNAP91, DLC1, ELAVL2, RBFOX1, STXBP5L
Column: jpm-13-00924.pdf-10-Gene_Name

Genes (30): MIPOL1, PLA2G4C, LRRC31, CADPS2, CADPS, REEP1, RGL3, APBB2, SYT14, DPP10, DGKB, SNX7, KAZN, CGNL1, KSR2, ARNT2, NOS1AP, SLC7A13, RAPGEFL1, LRRIQ1, SH3GL3, ABCA8, ADCY2, IQCJ, DDC, ANKRD62, NKAIN1, GALNT13, SNX31, DOK5
Column: jpm-13-00924.pdf-10-Gene_Name_1

Paper: PMC10304421
